Paper: PMC9587056
Source: Rummagene, which extracts columns of genes from supplementary tables. Genes are given as human symbols even where the study used another organism, and not in the table's order.

Column: 41598_2022_21748_MOESM2_ESM.xlsx-AHR-Unnamed_0
Caption: The raw data corresponding to all transcript fragments are available in Supplementary Data File **II**  Supplementary Information 2
Genes (9): AHR, AHRR, AIP, AIPL1, ARNT, ARNT2, HSP90AB1, PTGES3, PTGES3L
